Paper: PMC11569164
Source: Rummagene, which extracts columns of genes from supplementary tables. Genes are given as human symbols even where the study used another organism, and not in the table's order.

Column: 41467_2024_54251_MOESM1_ESM.pdf-1-Gene
Genes (13): AMOTL1, CCN1, CDK1, GPRC5A, MCM3, MYC, NANOG, POU5F1, RAC1, SNAI1, SOX2, WWP1, YAP1

Column: 41467_2024_54251_MOESM3_ESM.xlsx-Sheet1-Module_A
Genes (21): AKR1B1, AMOT, ASRGL1, ATP6V0E2, CAMK1, CHPT1, CIB2, FAM89A, HOXB9, HOXD11, IFITM2, IRS2, LOC102724594, LYPD1, MAGED1, MYBL2, NEFL, REEP2, SFRP1, TMEM98, UCP2

Column: 41467_2024_54251_MOESM3_ESM.xlsx-Sheet1-Module_B
Genes (37): ARL14, BIRC3, COXFA4L3, CSF2, CYP2S1, DKK1, EMP1, FOSL1, FST, GABARAPL1, GEM, GPRC5A, IGF2, IL11, IL33R, INPP4B, IRF1, ITGA5, ITGB6, KCNMA1, KLF2, KRT13, LAMA3, LAMB3, LAMC2, MUC12, MXD1, NEDD9, NFKB2, NFKBIA, OSR2, PTHLH, SERPINE1, SERPINE2, SPHK1, THBS1, TRAF1

Column: 41467_2024_54251_MOESM3_ESM.xlsx-Sheet1-Module_C
Genes (34): ADIRF, AGR2, CA2, CLDN1, CLIC3, EGLN3, EREG, FLG, GDF15, GJA1, HAS3, IFI27, IL1RAP, IVL, JAG1, KLK10, KLK11, KLK5, KRT17, KRT4, LGALS7B, NDRG1, PI3, S100A2, SLC6A14, SMIM22, SOSTDC1, SOX2, SPINK5, SPRR1A, SPRR1B, STK17A, TIMP3, TXNIP

Column: 41467_2024_54251_MOESM3_ESM.xlsx-Sheet1-Module_D
Genes (46): ADIRF, AGR2, CLDN1, CLIC3, COXFA4L2, EGLN3, EREG, FLG, GDF15, GJA1, GJB6, HAS3, IFI27, IL1RAP, IVL, JAG1, KLK10, KLK11, KLK5, KRT14, KRT16, KRT17, KRT4, KRT5, KRT6B, LCN2, LGALS7B, LY6D, NDRG1, PI3, S100A2, S100A7, S100A8, SBSN, SLC6A14, SMIM22, SOSTDC1, SPINK5, SPRR1A, SPRR1B, SPRR2A, SPRR2D, SPRR2E, STK17A, TIMP3, TXNIP
